Gene lists read by software from the paper's tables and supplementary files (Rummagene). Names were converted to human gene symbols, whatever the organism studied; row order is not kept.

Genes (18): SERPINB1 YRDC TCF25 ZNF408 ARL17B HAND2 ARRDC2 COMMD2 ICOSLG CPB1 NIT1 CYP11B2 ANKS3 SH3RF2 PRAMEF12 GRM6 UCHL1 VSTM2A
Column: JCLA-36-e24777.pdf-11-Unnamed_0; JCLA-36-e24777.nxml--GeneSymbol
Caption: (Figure 2C). The upregulated and downregulated differentially expressed genes (DEGs) are listed in Tables **4**  Some upregulated and downregulated differentially expressed mRNAsFP565260.3CPB1AC010616.1ANKS3COMMD2CYP11B2HAND2UCHL1ICOSLGARL17BTCF25ZNF408VSTM2APRAMEF12GRM6YRDCSERPINB1NIT1SH3RF2ARRDC2

Genes (20): COMMD2 LOC102723996 SH3RF2 SERPINB1 CPB1 NIT1 VSTM2A ZNF408 GRM6 HAND2 ARL17B ARRDC2 PRAMEF12 ICOSLG ERFL TCF25 UCHL1 ANKS3 YRDC CYP11B2
Column: JCLA-36-e24777.nxml--GeneID

Paper: PMC9756994
